Paper: PMC10280000
Gene lists read by software from the paper's tables and supplementary files (Rummagene). Names were converted to human gene symbols, whatever the organism studied; row order is not kept.

Column: CTM2-13-e1300-s001.docx-1-LYSOSOME
Caption: expression level and cancer status were significantly associated with prognosis of HCC patients (Figure **S1A,B**)  Supporting Information  Click here for additional data file
Genes (32): HYAL2, GALC, NEU4, ANKRD27, BCL10, USP4, ARSB, CLN5, LAMP2, RAB9A, CD63, SRGN, TPP1, VPS45, GLA, USP5, NPC2, TRIM23, NAGLU, HPS1, CORO1A, RAMP3, TIAL1, VAMP4, PPT1, CTSC, HPS4, DNASE2, TOM1L1, SLC17A5, AP3M1, RAB7A
